Source: Rummagene, which extracts columns of genes from supplementary tables. Genes are given as human symbols even where the study used another organism, and not in the table's order.

Genes (185): POLR1B, XPO1, CYGB, CD247, CDK7, CBX5, KLRD1, IL2, CSAD, FHL2, CDO1, PTGS1, GNMT, CR2, HMOX1, GPX5, EP300, IFNG, SERPINC1, GOT1, EPX, FOS, AHCY, TTN, MAT1A, IL16, LHPP, MPO, RNF7, LTBR, TST, IL12B, CD209, IRF2, TGFB1, IRF1, TNFRSF1B, MBL2, PRDX3, NOX5, CBS, CCL4, APOE, APOBEC3G, CCL3, ETHE1, BTRC, ABCF1, BHMT, SQOR, CCR5, HSP90AB1, CD4, GSTZ1, HSPA1A, PRDX5, FTH1, TRAPPC6A, PRDX4, SERPINA1, KRT1, CCNT1, SELENOS, CTH, GOT2, GLA, GCLM, CD44, BAX, BANF1, PTGS2, IL1B, CDK9, ALB, TXNRD1, GSR, SPINK1, CAT, NFKBIA, PRNP, GCLC, PDLIM1, DUOX1, TNF, XCL1, SLC7A11, RBL2, TRIM5, LDHA, TNFSF10, GSTP1, SRXN1, HTATSF1, CASP8, CEBPB, GGT1, GPX1, CCR3, LPO, MTR, STAT1, SMARCB1, NOS2, NFATC1, PTK2B, DUOX2, PPIA, CCL5, GPX3, CXCL8, NCF2, DUSP1, TXNRD2, AKR1C2, CX3CL1, NCOA7, SOD3, ACTB, ATOX1, MT3, GADD45A, UCP2, SLPI, FCAR, CCR2, MAT2A, BAD, GUSB, PRDX2, NQO1, CCL2, GPX4, TPO, NUDT1, SUOX, CCL8, EPHX2, SOD1, BNIP3, COPS6, IFNA1, HPRT1, CCS, IFNB1, BCL2, ELANE, BAG2, MPV17, PRDX1, TXN, HSP90AA1, CD69, SELL, CXCL12, B2M, AOX1, CASP3, DHCR24, GSS, PRDX6, YY1, RPLP0, CYBB, STAT3, CXCR4, CDKN1A, MAP3K5, IL10, ALOX12, NOX4, GPX2, SQSTM1, SOD2, CCR4, SFTPD, MSRA, SIRT2, VPS4A, PTGR1, MB, NCF1, FOXM1, SELENOP, MPST, CD74
Column: mBio.03293-19-st001.xlsx-Nanostring_genelist-Unnamed_1

Genes (20): NCF2, APOBEC3G, SLC7A11, FCAR, SQSTM1, SERPINC1, CXCL8, TXNRD1, FOS, PRDX2, ALB, NFKBIA, CCL2, HMOX1, CTH, CCL3, CYBB, SELENOS, NCF1, FTH1
Column: mBio.03293-19-st001.xlsx-Norm_int_values_of_diff_gene-Table_S1b_Normalized_intensity_values_of_differentially_expressed_gene_in_nCounter_Gene_Expression_Assay

Genes (16): FTH1, NCF2, NFKBIA, SLC7A11, FOS, CXCL8, CYBB, SQSTM1, HMOX1, CTH, NCF1, CCL2, TXNRD1, FCAR, CCL3, ALB
Column: mBio.03293-19-st001.xlsx-Fold_Change-Table_S1c_Normalized_intensity_values_of_differentially_expressed_gene_in_nCounter_Gene_Expression_Assay

Genes (13): SQSTM1, CCL2, SELENOS, NCF2, SLC7A11, FTH1, APOBEC3G, SERPINC1, HMOX1, NCF1, ALB, CCL3, NFKBIA
Column: mBio.03293-19-st001.xlsx-Fold_Change-Unnamed_5

Genes (7): FCAR, NCF1, SLC7A11, CXCL8, FTH1, HMOX1, CYBB
Column: mBio.03293-19-st001.xlsx-Fold_Change-Unnamed_10

Paper: PMC7064780
